Paper: PMC10552902
Source: Rummagene, which extracts columns of genes from supplementary tables. Genes are given as human symbols even where the study used another organism, and not in the table's order.

Column: MOL2-17-2090-s002.docx-0-Gene_name
Caption: Table S3. (related to Fig. 7): List of 15 common genes between lung metastasis signature gene set [14] and MDA‐MB‐231 DEGs  Click here for additional data file
Genes (15): PTGS2, EMP1, CEMIP, FSCN1, MMP1, EPHX1, ID1, PLAAT4, MBNL2, C4BPB, EDIL3, EREG, TNC, CASP1, SPINK4
